Paper: PMC6388943
Source: Rummagene, which extracts columns of genes from supplementary tables. Genes are given as human symbols even where the study used another organism, and not in the table's order.

Column: cmar-11-1517.nxml--Probe
Caption: (according to rank metric score) in each GSEA are shown in Tables 3 and **4**  GeneSet: GILDEA_METASTASISSRGNIFI16IGFBP4GBP1TIMP3RAC2PRKCDBPKRT7SPARCVAMP5
Genes (10): CAVIN3, SRGN, IGFBP4, TIMP3, IFI16, VAMP5, SPARC, RAC2, GBP1, KRT7
